Source: Rummagene, which extracts columns of genes from supplementary tables. Genes are given as human symbols even where the study used another organism, and not in the table's order.

Genes (10): TBL1XR1, C3, SUPT20H, CKLF, CD82, C5, C2, CDK5RAP1, POLR3G, C4A
Column: 521_2022_Article_6935.nxml--Main_criteria
Caption: Table **6**  Local and global weights of sub-criteriaC1C11C12C13C2C21C22C3C31C32C33C4C41C42C43C5C51C52

Paper: PMC8762634
